Gene lists read by software from the paper's tables and supplementary files (Rummagene). Names were converted to human gene symbols, whatever the organism studied; row order is not kept.

Genes (31): ALB, AOX1, CCL5, CYBA, DUOX1, DUOX2, EHD2, EPX, ERCC6, GPX5, GPX6, GSTK1, GSTP1, LPO, MB, NGB, NOS2, NOX4, NOXA1, NOXO1, PARK7, PSMB5, PTGS1, RAG2, SLC38A1, SOD1, SOD3, TPO, TXN, TXNRD2, UCP3
Column: cells-09-00453.nxml--Unnamed_1
Caption: to process the reactive oxygen species (ROS) during the occurrence of the ischemic damage (**Table 1**)  Genes modulated by iPSC-EV treatment during IRI and associated with oxidative stress in renal tissue (iPSC-EV with respect to IRI)RAG2NOXA1UCP3NGBMpoHba-a2/Hba1AOX1DUOX2GPX6TPOSOD1NOX4ERCC6PTGS1CYBACCL5EHD2PSMB5TXNRD2SLC38A1SOD3EPXPARK7TXNGSTK1NOXO1GSTP1GPX5ALBLPONOS2DUOX1MBHSPA1A/HSPA1B

Paper: PMC7072760
